Paper: PMC9716658
Gene lists read by software from the paper's tables and supplementary files (Rummagene). Names were converted to human gene symbols, whatever the organism studied; row order is not kept.

Column: v1.xml-Table_1-Interactors
Genes (7): MYC, EZH2, ADARB1, ULK2, PHGDH, LAMTOR2, SOX2
